Paper: PMC8781143
Gene lists read by software from the paper's tables and supplementary files (Rummagene). Names were converted to human gene symbols, whatever the organism studied; row order is not kept.

Column: 12929_2022_788_MOESM2_ESM.xlsx-Table_S1-Table_S1_List_of_differentially_expressed_genes_by_DBPR114-treated_human_Huh7_HCC_tumors
Caption: groups (489 and 1061 downregulated and upregulated genes, respectively; Fig. 6A and Additional file **2**)  Additional file 2: Table S1. List of differentially expressed genes by DBPR114-treated Huh7 tumors. Tumor tissue RNA was isolated and subjected to RNA sequencing analysis using human-specific genome read data. The significantly upregulated and downregulated genes between the treatment and vehicle control groups were selected if they had an FDR < 0.05 and absolute fold change ≥ 2. n = 4 per group for vehicle control, and n = 3 per group for DBPR114. Table S2. List of down-regulated genes associated with (A) E2F targets gene set, (B) G2/M checkpoint gene set, (C) mitotic spindle gene set, and (D) MTORC complex 1 signaling gene set by DBPR114-treated Huh7 tumors. The Huh7 tumors from the vehicle control and treated groups were harvested at the end of studies (Figure 4). The tumor RNA was isolated and analyzed for human gene expressions through mRNA sequencing. Gene set enrichment analysis was performed on Huh7 xenograft tumors (FDR < 0.05)
Genes (1205): A4GALT, AASS, ABCA8, ABCA9, ABCB7, ABCG1, ABHD16B, ABRAXAS1, ABTB1, ACAD11, ACAN, ACBD7, ACE, ACKR3, ACOT12, ACSS1, ACTA1, ACTN2, ACTN3, ACVR2B, ADAM33, ADAMTS10, ADAMTS12, ADAMTS20, ADAP2, ADGRA2, ADGRB2, ADGRG6, ADH1A, ADH1C, ADRA2C, AFF1, AFM, AGAP2, AGTR1, AHNAK2, AK7, AKR1B10, AKR1C3, ALDOC, ALOX15, ALPI, ALPL, ALPP, ALS2CL, AMH, AMHR2, ANAPC11, ANKAR, ANKRD1, ANKRD24, ANKRD35, ANKRD50, ANKRD9, ANKS3, ANLN, ANTKMT, ANXA1, ANXA3, AOX1, APCDD1, APLP1, APOA4, APOBEC3B, APOBEC3C, APOBEC3D, APOD, APOE, AQP1, AQP10, ARHGAP18, ARHGAP30, ARHGAP40, ARHGAP9, ARHGEF4, ARHGEF6, ARID2, ARL14, ARL4C, ARL8A, ARMC12, ARNT2, ARSA, ARSI, ART5, ASAP2, ASIC3, ASPNAT, ATAD3C, ATF2, ATF7IP, ATM, ATOH8, ATOX1, ATP13A3, ATP2A1, AVP, B3GALT9, B3GAT3, B4GALNT1, BACE2, BACH1, BARD1, BASP1, BATF, BHLHE40, BIK, BLTP1, BLVRA, BMAL2, BMP4, BNIP3, BNIP5, BOC, BRINP2, BRSK2, BSND, C11orf86, C11orf96, C16orf86, C17orf114, C1QL4, C1QTNF1, C1QTNF4, C1S, C1orf122, C20orf204, C2CD4B, C7, CA11, CA4, CA8, CA9, CABYR, CACNA1C, CACNG4, CALCR, CALY, CAMK2A, CAMK2B, CAPN2, CAPN8, CARD9, CARMIL2, CARNMT1, CASQ1, CAVIN3, CBARP, CBLN3, CCDC183, CCDC198, CCDC40, CCDC74B, CCDC80, CCDC9B, CCL2, CCL25, CCNG1, CCNO, CCR10, CCR3, CCR6, CCRL2, CD109, CD14, CD300LF, CD36, CD3E, CD53, CD79B, CD8B, CDA, CDC14C, CDC42EP5, CDH10, CDH16, CDH23, CDH5, CDKL5, CDKN1C, CDKN2B, CDR2L, CELF2, CERS6, CETP, CFAP184, CFAP251, CGA, CHCHD10, CHD9, CHI3L2, CHRDL2, CHRM1, CHRNA1, CHRNA3, CHST11, CHST3, CHSY3, CIDEB, CILP2, CIMAP1D, CIROZ, CITED4, CLCF1, CLCNKA, CLCNKB, CLDN4, CLDN5, CLDN6, CLEC12A, CLEC2L, CLIP3, CLIP4, CLTB, CNGA1, CNN1, CNNM1, CNTFR, COL11A2, COL14A1, COL16A1, COL17A1, COL1A1, COL4A2, COL5A1, COL6A2, COL9A2, COL9A3, COLEC12, COMP, COPS9, COPZ2, COXFA4L2, CPEB3, CRABP2, CREB3L2, CREB5, CREG2, CRELD2, CRIP1, CRIP2, CSMD1, CSNK2A3, CTF1, CTSF, CTSL, CTSW, CTU1, CTXN1, CUBN, CXCL1, CXCL10, CXCL12, CXCL17, CXCL6, CYBA, CYP11A1, CYP1A2, CYP24A1, CYP2E1, CYP3A5, CYP4F2, CYP51A1, DACT3, DAPK2, DAPK3, DARS1, DCDC1, DENND11, DENND4C, DENND5B, DENND6A, DGCR6, DISP2, DKK4, DLX2, DMXL1, DNAAF8, DNAH2, DNM1, DOCK10, DOCK2, DOK6, DPPA2, DPYD, DPYS, DSG2, DUOXA1, DUOXA2, DUSP8, DYNLT3, E2F7, E2F8, EBF4, EBI3, EBLN2, ECM1, ECT2, EDEM3, EDN1, EEF1A2, EFHB, EGF, EHD2, ELFN1, ELFN2, ELN, ENHO, ENO3, ENO4, ENPP7, EPHA5, EPHX3, EPN3, ERI2, ERICH5, ERMP1, ERO1B, ERRFI1, ETS1, EVA1B, EXOC3L4, EXOSC4, F2RL1, F2RL2, FADS1, FADS6, FAM13A, FAM151A, FAM162B, FAM241B, FAM43B, FAM47E, FAM78A, FAM89B, FAXC, FBF1, FBLL1, FBLN7, FBXL15, FBXO2, FCGR3A, FER, FERMT1, FFAR3, FGA, FGF17, FGG, FHIP1A, FHL3, FIBIN, FKBP2, FKTN, FLNC, FLRT2, FMN1, FMO3, FMOD, FNDC3A, FNIP2, FOLR1, FOS, FOSL1, FOXD4, FOXE1, FOXE3, FOXF2, FOXN2, FOXO1, FOXO4, FRMD1, FRMD3, FRRS1, FRZB, FSCN1, FST, FSTL1, FUT3, FZD3, G0S2, G2E3, GABBR1, GABBR2, GABRA2, GABRG1, GABRR3, GADD45G, GAL, GAL3ST4, GALNT12, GALNT4, GAPT, GARIN1A, GAST, GATA2, GBE1, GBP5, GCGR, GCNA, GCNT1, GCOM1, GDNF, GEM, GFY, GGT5, GJA1, GJC2, GK5, GLIPR2, GLYATL1, GMFG, GNG11, GNLY, GPBAR1, GPC1, GPC4, GPR157, GPR3, GPR88, GPRC5A, GPSM1, GPX2, GRAMD2A, GRAP2, GREM1, GREM2, GRIA3, GRIK4, GRIK5, GRIN2C, GUCA2A, GUCA2B, GVQW3, GZMB, HAL, HAMP, HAP1, HAPLN3, HAS2, HAVCR1, HBEGF, HEPACAM2, HERC3, HES4, HES7, HEY1, HIC1, HIVEP3, HLTF, HMGA2, HNF4G, HOOK1, HOXC13, HOXD1, HOXD3, HPGD, HPS3, HRG, HSD11B2, HSD17B1, HSH2D, HSPA12B, HSPB8, ID1, ID3, ID4, IFI16, IFI27L1, IFI27L2, IFI35, IFI6, IFITM10, IFITM3, IFT43, IGF2BP3, IGFBP4, IGFBP6, IGFBP7, IGFBPL1, IGSF22, IL10RA, IL17B, IL18, IL1RAP, IL2RB, IL2RG, IL32, IL34, IL36R, INA, INAFM1, INHA, INSIG1, IQSEC2, IRS2, ISG15, ITGA3, ITGA4, ITGA5, ITGA9, ITLN1, ITPR2, JAG2, JDP2, JPH4, KANTR, KAT6B, KCNC4, KCND1, KCNE5, KCNH2, KCNH6, KCNK7, KCNN1, KCNN4, KCP, KDM1B, KDM3A, KIF14, KIF3C, KIF5A, KIF5C, KIFC2, KIRREL2, KLF12, KLHL11, KLHL28, KLHL30, KLHL35, KLHL41, KLRC2, KMT2C, KPNA7, KREMEN2, KRT15, KRT17, KRT19, KRT20, KRT23, KRT7, KRT80, KRTAP5-7, L1CAM, LAMC2, LARP6, LATS1, LCP2, LCTL, LDHA, LDLR, LDLRAD1, LDOC1, LEFTY1, LGALS3, LGALS3BP, LGALS7, LGALS7B, LIMD2, LIMS2, LIN54, LIN7B, LINGO1, LIPG, LIPH, LMTK3, LOC122539214, LOXL1, LOXL4, LPAR1, LPAR2, LPAR5, LPL, LRATD2, LRFN5, LRRC10B, LRRC31, LRRC40, LRRC73, LRTM2, LSAMP, LSM11, LSMEM1, LSP1, LTB, LTBP3, LTN1, LUM, LY6K, LYL1, LYPD1, LYPD6B, LYSMD2, LYVE1, LZTS1, MACC1, MAFA, MAFK, MAGED2, MAGI3, MANEA, MAP1A, MAP1B, MAP1LC3A, MAP3K21, MAP4K3, MAP7D1, MAPK11, MAPK12, MAPK15, MAPK6, MAPK8IP2, MAPRE3, MASP2, MATN3, MATN4, MB, MCAM, MCCD1, MCTS2, MDFI, MDGA1, ME3, MED12L, MED13L, MEIS3, METRN, MFSD2A, MGAM2, MGARP, MGAT4A, MGLL, MICAL1, MID2, MIS18BP1, MKLN1, MLLT11, MMP19, MMP2, MMP23B, MPZL2, MRAS, MRC2, MROH2B, MROH7, MRPL30, MRPL41, MSANTD1, MSLN, MSN, MSX1, MTPN, MTX3, MUC1, MUC12, MUC13, MUSK, MXRA8, MYBPC3, MYBPHL, MYEOV, MYL9, MYO10, MYO18B, MYO5C, MYOM1, N4BP2, NAALADL2, NAB1, NACAD, NBEA, NCAM1, NCAM2, NCF2, NCOA2, NCR3LG1, NDUFAF8, NECAB2, NEGR1, NEK4, NENF, NES, NFASC, NFAT5, NGFR, NHERF4, NIBAN1, NICOL1, NIPAL1, NKG7, NKX2-8, NKX6-3, NLRP9, NME3, NNMT, NOSTRIN, NOTCH3, NPAS1, NPDC1, NPL, NPM2, NPPB, NPPC, NPR1, NPTXR, NPW, NPY, NRG2, NRGN, NRTN, NT5C3A, NTN1, NTN5, NTS, NUAK1, NUAK2, NUCKS1, NUDT4B, NXPH2, NXPH4, NYAP1, OAF, OBSCN, ODAM, OLFM3, OLFML3, OR2I1, OSBPL7, OSBPL8, OSGIN1, OSR1, OVOL1, OXLD1, P2RY8, PADI2, PAG1, PAIP2B, PALM3, PANX2, PARD3B, PARVB, PBRM1, PCDH10, PCDHB11, PCDHGA10, PCDHGA2, PCDHGB2, PCDHGB3, PCDHGC4, PCNX2, PCOLCE, PCSK1N, PCSK9, PDCD1, PDE5A, PDIA2, PDK1, PDP2, PDPR, PDZD7, PDZK1IP1, PEAR1, PET100, PFKFB3, PFKFB4, PGAP1, PGC, PGK1, PGP, PHF3, PHLDA3, PHYHIP, PI15, PI3, PIEZO1, PIGR, PIGZ, PIK3C2A, PIK3C2G, PIK3CG, PIK3IP1, PINK1, PIRT, PITPNB, PITX1, PITX3, PJA2, PJVK, PKP3, PLA2G1B, PLA2G2A, PLA2G4C, PLAAT2, PLAU, PLCB1, PLEK2, PLEKHA2, PLEKHM3, PLOD2, PLPP2, PLPPR3, PLSCR4, PM20D2, PODXL2, POFUT4, POLD4, POLK, POMC, POMK, PPARA, PPARGC1A, PPIC, PPIP5K2, PPM1N, PPP1R14A, PPP1R1A, PPP1R27, PPP1R35, PPP1R3A, PPP1R3C, PPY, PRAP1, PRDX4, PRELID2, PRG4, PRH2, PRKCI, PRL, PRNP, PROCR, PRODH, PROM1, PROX1, PRR11, PRRX2, PRSS21, PRSS23, PRSS3, PRSS35, PSD, PSEN2, PTGER2, PTGES, PTHLH, PTK6, PTPN7, PTPRC, PTPRCAP, PTPRG, PUS7L, PWWP3B, PXDN, PYCARD, RAB30, RAB3IL1, RAB4B, RABAC1, RALGAPA2, RALGPS2, RAMP1, RANBP3L, RAPGEF3, RAPH1, RASAL1, RASL10A, RB1, RBM24, RCN1, RCSD1, REL, RETREG1, RFX3, RFX6, RFX7, RGCC, RGS1, RHBDF1, RHBG, RHCE, RHOBTB3, RIBC1, RICTOR, RLF, RLIM, RNASE1, RNF169, RNF186, ROBO3, ROM1, ROMO1, ROR1, RORA, RPL10L, RRAD, RTKN2, RTN1, RTN4R, RUNDC3A, RYR1, S100A1, S100A2, S100A3, S100A6, S100P, SAA1, SAA4, SACK1E, SAMD11, SASH3, SAXO3, SBF2, SCAI, SCARA5, SCART1, SCD, SCG3, SCN7A, SCNN1A, SCTR, SCUBE1, SCUBE2, SCUBE3, SDF2L1, SDSL, SEC24A, SELENOM, SEMA3B, SEMA5A, SEMA6B, SEMA6D, SEMA7A, SEPTIN10, SEPTIN4, SERINC5, SERPINA2, SERPINA3, SERPINE1, SERPING1, SERTAD1, SETBP1, SFRP1, SFRP5, SGCA, SH2B2, SH2D6, SH3BGRL3, SHBG, SHPRH, SIL1, SINHCAF, SIPA1L2, SIRT7, SKIC3, SLA, SLAMF7, SLC12A6, SLC13A2, SLC16A14, SLC16A7, SLC1A2, SLC22A1, SLC22A10, SLC22A11, SLC22A25, SLC22A31, SLC23A3, SLC25A24, SLC25A35, SLC2A1, SLC2A13, SLC30A4, SLC35E4, SLC37A2, SLC38A4, SLC38A5, SLC44A1, SLC44A4, SLC45A2, SLC49A3, SLC52A1, SLC52A2, SLC5A8, SLC66A2, SLC67A1, SLC6A12, SLC6A13, SLC7A10, SLC7A2, SLC7A7, SLC8A2, SLCO1A2, SLCO4C1, SLITRK3, SLPI, SLX4IP, SMAD6, SMC2, SMCHD1, SMCR8, SMIM1, SMIM10L2A, SMIM10L2B, SMIM22, SMIM29, SMIM32, SNCAIP, SNCG, SNPH, SNX10, SNX22, SNX30, SOCS2, SOCS3, SOD3, SORBS1, SORBS2, SORL1, SOX18, SP1, SPAG4, SPARC, SPATA46, SPEG, SPINK1, SPINK4, SPINT1, SPN, SPOCK2, SPON2, SPP1, SPSB2, SPSB4, SPTBN5, SPX, SRARP, SRGN, SRPX, SRPX2, SSC4D, ST14, ST3GAL4, ST6GALNAC1, STAG1, STAR, STARD4, STX17, SUCNR1, SULF1, SUSD2, SV2B, SYCP2, SYNGR1, SYP, SYT11, TAC3, TACSTD2, TAF10, TAF13, TAGLN3, TAL1, TAMALIN, TBC1D4, TBPL2, TBX2, TCAP, TCEAL5, TCF12, TCN2, TDRD6, TECTB, TEDC1, TET1, TET2, TFEB, TFRC, TGFA, TGFB3, THAP7, THEM5, THSD4, TIMD4, TIMP1, TINAGL1, TLR3, TLR4, TLX2, TMCC1, TMEM102, TMEM135, TMEM144, TMEM158, TMEM160, TMEM170B, TMEM191C, TMEM200B, TMEM238, TMEM245, TMEM38B, TMEM45B, TMEM47, TMEM54, TMEM88, TMF1, TMPRSS2, TMPRSS4, TMPRSS6, TNFAIP2, TNFRSF12A, TNNC1, TNS2, TPBGL, TPGS1, TPM2, TPPP3, TRH, TRHDE, TRIM17, TRIM31, TRIM44, TRIM50, TRIQK, TRPM2, TRPM3, TRPV2, TSPAN1, TSPAN15, TSPAN17, TSPO, TSPO2, TSR3, TSSC4, TTC39A, TTR, TUB, TUBA1A, TUBB1, TUBB4A, UBD, UBE4A, UCHL1, UCN2, UFSP1, UGT1A8, UGT2B11, UGT2B15, UGT2B17, ULBP2, USH2A, USP37, UST, UTRN, VAMP5, VAV3, VAX2, VDR, VEGFD, VGF, VIM, VPS13A, VSIR, VWA5A, VWA5B2, WDR45, WFDC2, WNT11, WTIP, XPNPEP2, YDJC, YJEFN3, YPEL3, ZBED6, ZBTB26, ZC3H6, ZC3HAV1L, ZCCHC12, ZDBF2, ZDHHC2, ZDHHC20, ZEB1, ZFTRAF1, ZGLP1, ZHX2, ZNF214, ZNF221, ZNF254, ZNF292, ZNF395, ZNF426, ZNF460, ZNF467, ZNF503, ZNF556, ZNF570, ZNF621, ZNF624, ZNF654, ZNF699, ZNF70, ZNF724, ZNF770, ZNF771, ZNF888, ZNHIT2, ZPLD1, ZRSR2, ZSCAN23

Column: 12929_2022_788_MOESM2_ESM.xlsx-Table_S1-Unnamed_27
Genes (1215): A4GALT, AASS, ABCA8, ABCA9, ABCB7, ABCG1, ABHD16B, ABRAXAS1, ABTB1, ACAD11, ACAN, ACBD7, ACE, ACKR3, ACOT12, ACSS1, ACTA1, ACTN2, ACTN3, ACVR2B, ADAM33, ADAMTS10, ADAMTS12, ADAMTS20, ADAP2, ADGRA2, ADGRB2, ADGRG6, ADH1A, ADH1C, ADRA2C, AFF1, AFM, AGAP2, AGTR1, AHNAK2, AK7, AKR1B10, AKR1C3, ALDOC, ALOX15, ALPI, ALPL, ALPP, ALS2CL, AMH, AMHR2, ANAPC11, ANKAR, ANKRD1, ANKRD24, ANKRD35, ANKRD50, ANKRD9, ANKS3, ANLN, ANTKMT, ANXA1, ANXA3, AOX1, APCDD1, APLP1, APOA4, APOBEC3B, APOBEC3C, APOBEC3D, APOD, APOE, AQP1, AQP10, AREG, ARHGAP18, ARHGAP30, ARHGAP40, ARHGAP9, ARHGEF4, ARHGEF6, ARID2, ARL14, ARL4C, ARL8A, ARMC12, ARNT2, ARSA, ARSI, ART5, ASAP2, ASIC3, ASPNAT, ATAD3C, ATF2, ATF7IP, ATM, ATOH8, ATOX1, ATP13A3, ATP2A1, AVP, B3GAT3, B4GALNT1, BACE2, BACH1, BARD1, BASP1, BATF, BHLHE40, BIK, BLTP1, BLVRA, BMAL2, BMP4, BNIP3, BNIP5, BOC, BRINP2, BRSK2, BSND, C11orf86, C11orf96, C16orf86, C1QL4, C1QTNF1, C1QTNF4, C1S, C1orf122, C20orf204, C2CD4B, C7, CA11, CA4, CA8, CA9, CABYR, CACNA1C, CACNG4, CALCR, CALY, CAMK2A, CAMK2B, CAPN2, CAPN8, CARD9, CARMIL2, CARNMT1, CASQ1, CATSPERQ, CAVIN3, CBARP, CBLN3, CCDC183, CCDC198, CCDC40, CCDC74B, CCDC80, CCDC9B, CCL2, CCL25, CCL5, CCNG1, CCNO, CCR10, CCR3, CCR6, CCRL2, CD109, CD14, CD300LF, CD36, CD3E, CD53, CD79B, CD8B, CDA, CDC42EP5, CDH10, CDH16, CDH23, CDH5, CDKL5, CDKN1C, CDKN2B, CDR2L, CELF2, CERS6, CETP, CFAP184, CFAP251, CGA, CHCHD10, CHD9, CHI3L2, CHRDL2, CHRM1, CHRNA1, CHRNA3, CHST11, CHST3, CHSY3, CIDEB, CILP2, CIMAP1D, CIROZ, CITED4, CLCF1, CLCNKA, CLCNKB, CLDN4, CLDN5, CLDN6, CLEC12A, CLEC2L, CLIP3, CLIP4, CLTB, CNGA1, CNN1, CNNM1, CNTFR, COL11A2, COL14A1, COL16A1, COL17A1, COL1A1, COL4A2, COL5A1, COL6A2, COL9A2, COL9A3, COLEC12, COMP, COPS9, COPZ2, COXFA4L2, CPEB3, CRABP2, CREB3L2, CREB5, CREG2, CRELD2, CRIP1, CRIP2, CRYBG3, CSMD1, CSNK2A3, CTF1, CTSF, CTSL, CTSW, CTU1, CTXN1, CUBN, CXCL1, CXCL10, CXCL12, CXCL17, CXCL6, CYBA, CYP11A1, CYP1A2, CYP24A1, CYP2E1, CYP3A5, CYP4F2, CYP51A1, DACT3, DAPK2, DAPK3, DARS1, DCAF5, DCDC1, DENND11, DENND4C, DENND5B, DENND6A, DGCR6, DISP2, DKK4, DLX2, DMXL1, DNAAF8, DNAH2, DNM1, DOCK10, DOCK2, DOK6, DPPA2, DPYD, DPYS, DSG2, DUOXA1, DUOXA2, DUSP8, DYNLT3, E2F7, E2F8, EBF4, EBI3, EBLN2, ECM1, ECT2, EDEM3, EDN1, EEF1A2, EFHB, EGF, EHD2, ELFN1, ELFN2, ELN, ENHO, ENO3, ENO4, ENPP7, EPHA5, EPHX3, EPN3, ERI2, ERICH5, ERMP1, ERO1B, ERRFI1, ETS1, EVA1B, EXOC3L4, EXOSC4, F2RL1, F2RL2, FADS1, FADS6, FAM13A, FAM151A, FAM162B, FAM241B, FAM43B, FAM47E, FAM78A, FAM89B, FAXC, FBF1, FBLL1, FBLN7, FBXL15, FBXO2, FCGR3A, FER, FERMT1, FFAR3, FGA, FGF17, FGG, FHIP1A, FHL3, FIBIN, FKBP2, FKTN, FLNC, FLRT2, FMN1, FMO3, FMOD, FNDC3A, FNIP2, FOLR1, FOS, FOSL1, FOXD4, FOXE1, FOXE3, FOXF2, FOXN2, FOXO1, FOXO4, FRMD1, FRMD3, FRRS1, FRZB, FSCN1, FST, FSTL1, FUT3, FZD3, G0S2, G2E3, GABBR1, GABBR2, GABRA2, GABRG1, GABRR3, GADD45G, GAL, GAL3ST4, GALNT12, GALNT4, GAPT, GARIN1A, GAST, GATA2, GBE1, GBP5, GCGR, GCNA, GCNT1, GCOM1, GDNF, GEM, GFY, GGT5, GJA1, GJC2, GK5, GLIPR2, GLYATL1, GMFG, GNG11, GNLY, GPBAR1, GPC1, GPC4, GPR157, GPR20, GPR3, GPR88, GPRC5A, GPSM1, GPX2, GRAMD2A, GRAP2, GREM1, GREM2, GRIA3, GRIK4, GRIK5, GRIN2C, GUCA2A, GUCA2B, GZMB, H2BC17, H4C5, HAL, HAMP, HAP1, HAPLN3, HAS2, HAVCR1, HBEGF, HEPACAM2, HERC3, HES4, HES7, HEY1, HIC1, HIVEP3, HLTF, HMGA2, HNF4G, HOOK1, HOXC13, HOXD1, HOXD3, HPGD, HPS3, HRG, HSD11B2, HSD17B1, HSH2D, HSPA12B, HSPB8, ID1, ID3, ID4, IFI16, IFI27L1, IFI27L2, IFI35, IFI6, IFITM10, IFITM3, IFT43, IGF2BP3, IGFBP4, IGFBP6, IGFBP7, IGFBPL1, IGSF22, IL10RA, IL17B, IL18, IL1RAP, IL2RB, IL2RG, IL32, IL34, IL36R, INA, INAFM1, INHA, INSIG1, IQSEC2, IRS2, ISG15, ITGA3, ITGA4, ITGA5, ITGA9, ITLN1, ITPR2, JAG2, JDP2, JPH4, KANTR, KAT6B, KCNC4, KCND1, KCNE5, KCNH2, KCNH6, KCNK7, KCNN1, KCNN4, KCP, KDM1B, KDM3A, KIF14, KIF3C, KIF5A, KIF5C, KIFC2, KIRREL2, KLF12, KLHL11, KLHL28, KLHL30, KLHL35, KLHL41, KLRC2, KMT2C, KPNA7, KREMEN2, KRT15, KRT17, KRT19, KRT20, KRT23, KRT7, KRT80, KRTAP5-7, L1CAM, LAMC2, LARP6, LATS1, LCOR, LCP2, LCTL, LDHA, LDLR, LDLRAD1, LDOC1, LEFTY1, LENG9, LGALS3, LGALS3BP, LGALS7, LGALS7B, LHX1, LIMD2, LIMS2, LIN54, LIN7B, LINGO1, LIPG, LIPH, LMTK3, LOXL1, LOXL4, LPAR1, LPAR2, LPAR5, LPL, LRATD2, LRFN5, LRRC10B, LRRC31, LRRC40, LRRC73, LRTM2, LSAMP, LSM11, LSMEM1, LSP1, LTB, LTBP3, LTN1, LUM, LY6K, LYL1, LYPD1, LYPD6B, LYSMD2, LYVE1, LZTS1, MACC1, MACF1, MAFA, MAFK, MAGED2, MAGI3, MANEA, MAP1A, MAP1B, MAP1LC3A, MAP3K21, MAP4K3, MAP7D1, MAPK11, MAPK12, MAPK15, MAPK6, MAPK8IP2, MAPRE3, MASP2, MATN3, MATN4, MB, MCAM, MCCD1, MDFI, MDGA1, ME3, MED12L, MED13L, MEIS3, METRN, MFSD2A, MGARP, MGAT4A, MGLL, MICAL1, MID2, MIS18BP1, MKLN1, MLLT11, MMP19, MMP2, MMP23B, MPZL2, MRAS, MRC2, MROH2B, MROH7, MRPL30, MRPL41, MSANTD1, MSLN, MSN, MSX1, MT-ND6, MTPN, MTX3, MUC1, MUC12, MUC13, MUSK, MXRA8, MYBPC3, MYBPHL, MYEOV, MYL9, MYO10, MYO18B, MYO5C, MYOM1, N4BP2, NAALADL2, NAB1, NACAD, NBEA, NBL1, NCAM1, NCAM2, NCAPH2, NCF2, NCOA2, NCR3LG1, NDUFAF8, NECAB2, NEGR1, NEK4, NENF, NES, NFASC, NFAT5, NGFR, NHERF4, NIBAN1, NICOL1, NIPAL1, NKG7, NKX2-8, NKX6-3, NLRP9, NME3, NNMT, NOSTRIN, NOTCH3, NPAS1, NPDC1, NPEPL1, NPL, NPM2, NPPB, NPPC, NPR1, NPTXR, NPW, NPY, NRG2, NRGN, NRTN, NT5C3A, NTN1, NTN5, NTS, NUAK1, NUAK2, NUCKS1, NUDT4B, NXPH2, NXPH4, NYAP1, OAF, OBSCN, ODAM, OLFM3, OLFML3, OR2I1, OSBPL7, OSBPL8, OSGIN1, OSR1, OVOL1, OXLD1, P2RY8, PADI2, PAG1, PAIP2B, PAK6, PALM2AKAP2, PALM3, PANX2, PARD3B, PARVB, PBRM1, PCDH10, PCDH20, PCDHB11, PCDHGA10, PCDHGA2, PCDHGB2, PCDHGB3, PCDHGC4, PCNX2, PCOLCE, PCSK1N, PCSK9, PDCD1, PDE5A, PDIA2, PDK1, PDP2, PDPR, PDZD7, PDZK1IP1, PEAR1, PET100, PFKFB3, PFKFB4, PGAP1, PGC, PGK1, PGP, PHF3, PHLDA3, PHYHIP, PI15, PI3, PIEZO1, PIGR, PIGZ, PIK3C2A, PIK3C2G, PIK3CG, PIK3IP1, PINK1, PIRT, PITPNB, PITX1, PITX3, PJA2, PJVK, PKP3, PLA2G1B, PLA2G2A, PLA2G4C, PLAAT2, PLAU, PLCB1, PLEK2, PLEKHA2, PLEKHM3, PLOD2, PLPP2, PLPPR3, PLSCR4, PM20D2, PODXL2, POFUT4, POLD4, POLK, POMC, POMK, PPARA, PPARGC1A, PPIC, PPIP5K2, PPM1N, PPP1R14A, PPP1R1A, PPP1R27, PPP1R35, PPP1R3A, PPP1R3C, PPY, PRAP1, PRDX4, PRELID2, PRG4, PRH2, PRKCI, PRL, PRNP, PROCR, PRODH, PROM1, PROX1, PRR11, PRRX2, PRSS21, PRSS23, PRSS3, PRSS35, PRSS50, PSD, PSEN2, PTGER2, PTGES, PTHLH, PTK6, PTPN7, PTPRC, PTPRCAP, PTPRG, PUS7L, PWWP3B, PXDN, PYCARD, RAB30, RAB3IL1, RAB4B, RABAC1, RALGAPA2, RALGPS2, RAMP1, RANBP3L, RAPGEF3, RAPH1, RASAL1, RASL10A, RB1, RBM24, RCN1, RCSD1, REL, RETREG1, RFX3, RFX6, RFX7, RGCC, RGS1, RHBDF1, RHBG, RHCE, RHOBTB3, RIBC1, RICTOR, RLF, RLIM, RNASE1, RNF169, RNF186, ROBO3, ROM1, ROMO1, ROR1, RORA, RPL10L, RRAD, RTKN2, RTN1, RTN4R, RUNDC3A, RYR1, S100A1, S100A2, S100A3, S100A6, S100P, SAA1, SAA4, SACK1E, SAMD11, SASH3, SAXO3, SBF2, SCAI, SCARA5, SCD, SCG3, SCN7A, SCNN1A, SCTR, SCUBE1, SCUBE2, SCUBE3, SDF2L1, SDSL, SEC24A, SELENOM, SEMA3B, SEMA5A, SEMA6B, SEMA6D, SEMA7A, SERINC5, SERPINA2, SERPINA3, SERPINE1, SERPING1, SERTAD1, SETBP1, SFRP1, SFRP5, SGCA, SH2B2, SH2D6, SH3BGRL3, SHBG, SHPRH, SIL1, SINHCAF, SIPA1L2, SIRT7, SKIC3, SLA, SLAMF7, SLC12A6, SLC13A2, SLC16A14, SLC16A7, SLC1A2, SLC22A1, SLC22A10, SLC22A11, SLC22A25, SLC22A31, SLC23A3, SLC25A24, SLC25A35, SLC2A1, SLC2A13, SLC30A4, SLC35E4, SLC37A2, SLC38A4, SLC38A5, SLC44A1, SLC44A4, SLC45A2, SLC49A3, SLC52A1, SLC52A2, SLC5A8, SLC66A2, SLC67A1, SLC6A12, SLC6A13, SLC7A10, SLC7A2, SLC7A7, SLC8A2, SLCO1A2, SLCO4C1, SLITRK3, SLPI, SLX4IP, SMAD6, SMC2, SMCHD1, SMCR8, SMIM1, SMIM22, SMIM29, SNCAIP, SNCG, SNPH, SNX10, SNX22, SNX30, SOCS2, SOCS3, SOCS7, SOD3, SORBS1, SORBS2, SORL1, SOX18, SP1, SPAG4, SPARC, SPATA46, SPEG, SPINK1, SPINK4, SPINT1, SPN, SPOCK2, SPON2, SPP1, SPSB2, SPSB4, SPTBN5, SPX, SRARP, SRGN, SRPX, SRPX2, SSC4D, ST14, ST3GAL4, ST6GALNAC1, STAG1, STAR, STARD4, STX17, SUCNR1, SULF1, SUSD2, SV2B, SYCP2, SYNGR1, SYP, SYT11, TAC3, TACSTD2, TAF10, TAF13, TAGLN3, TAL1, TAMALIN, TBC1D4, TBPL2, TBX2, TCAP, TCEAL5, TCF12, TCN2, TDRD6, TECTB, TEDC1, TET1, TET2, TFEB, TFRC, TGFA, TGFB3, THAP7, THEM5, THSD4, TIMD4, TIMP1, TINAGL1, TLR3, TLR4, TLX2, TMC6, TMCC1, TMEM102, TMEM135, TMEM144, TMEM158, TMEM160, TMEM170B, TMEM191C, TMEM200B, TMEM238, TMEM245, TMEM38B, TMEM45B, TMEM47, TMEM54, TMEM88, TMF1, TMPRSS2, TMPRSS4, TMPRSS6, TNFAIP2, TNFRSF12A, TNNC1, TNS2, TPBGL, TPGS1, TPM2, TPPP3, TRH, TRHDE, TRIM17, TRIM31, TRIM44, TRIM50, TRIQK, TRPM2, TRPM3, TRPV2, TSPAN1, TSPAN15, TSPAN17, TSPO, TSPO2, TSR3, TSSC4, TTC39A, TTR, TUB, TUBA1A, TUBB1, TUBB4A, UBD, UBE4A, UCHL1, UCN2, UFSP1, UGT1A1, UGT2B11, UGT2B15, UGT2B17, ULBP2, USH2A, USP37, UST, UTRN, VAMP5, VAV3, VAX2, VDR, VEGFD, VGF, VIM, VPS13A, VSIR, VWA5A, VWA5B2, WASHC2A, WDR45, WFDC2, WNT11, WTIP, XPNPEP2, YDJC, YJEFN3, YPEL3, ZBED6, ZBTB26, ZC3H6, ZC3HAV1L, ZCCHC12, ZDBF2, ZDHHC2, ZDHHC20, ZEB1, ZFTRAF1, ZGLP1, ZHX2, ZNF214, ZNF221, ZNF254, ZNF292, ZNF395, ZNF426, ZNF460, ZNF467, ZNF503, ZNF556, ZNF570, ZNF621, ZNF624, ZNF654, ZNF699, ZNF70, ZNF724, ZNF770, ZNF771, ZNF888, ZNHIT2, ZPLD1, ZRSR2, ZSCAN23

Column: 12929_2022_788_MOESM2_ESM.xlsx-Table_S2A-Unnamed_1
Genes (195): AK2, ANP32E, ASF1A, ASF1B, ATAD2, AURKA, AURKB, BARD1, BIRC5, BRCA1, BRCA2, BRMS1L, BUB1B, CBX5, CCNB2, CCNE1, CCP110, CDC20, CDC25A, CDC25B, CDCA3, CDCA8, CDK1, CDK4, CDKN1A, CDKN1B, CDKN2A, CDKN2C, CDKN3, CENPE, CENPM, CHEK1, CHEK2, CIT, CKS1B, CKS2, CSE1L, CTCF, CTPS1, DCK, DCLRE1B, DCTPP1, DDX39A, DEK, DEPDC1, DIAPH3, DLGAP5, DNMT1, DONSON, DSCC1, DUT, E2F8, EED, EIF2S1, ESPL1, EXOSC8, EZH2, FASTKD4, GINS1, GINS3, GINS4, GSPT1, HELLS, HMGA1, HMGB2, HMGB3, HMMR, HNRNPD, HUS1, ILF3, ING3, IPO7, KIF18B, KIF22, KIF2C, KIF4A, KPNA2, LBR, LIG1, LMNB1, LUC7L3, LYAR, MAD2L1, MCM2, MCM3, MCM4, MCM5, MCM6, MCM7, MELK, MKI67, MLH1, MMS22L, MSH2, MTHFD2, MXD3, MYBL2, MYC, NAA38, NAP1L1, NASP, NBN, NCAPD2, NME1, NOLC1, NOP56, NUDT21, NUP107, NUP153, NUP205, ORC2, ORC6, PA2G4, PAICS, PAN2, PCNA, PDS5B, PHF5A, PLK1, PLK4, PMS2, PNN, POLA2, POLD1, POLD2, POLD3, POLE, POLE4, POP7, PPM1D, PPP1R8, PRDX4, PRIM2, PRKDC, PRPS1, PSIP1, PSMC3IP, PTTG1, RACGAP1, RAD1, RAD21, RAD50, RAD51AP1, RAD51C, RAN, RANBP1, RBBP7, RFC1, RFC2, RFC3, RNASEH2A, RPA1, RPA2, RPA3, RRM2, SHMT1, SLBP, SMC1A, SMC3, SMC4, SMC6, SNRPB, SPAG5, SPC24, SPC25, SRSF1, SRSF2, SSRP1, STAG1, STMN1, SUV39H1, SYNCRIP, TACC3, TCF19, TFRC, TIMELESS, TIPIN, TK1, TMPO, TOP2A, TP53, TRA2B, TRIP13, TUBB, TUBG1, UBE2S, UBE2T, UBR7, UNG, USP1, WDR90, WEE1, XPO1, XRCC6, ZW10

Column: 12929_2022_788_MOESM2_ESM.xlsx-Table_S2B-Unnamed_1
Genes (189): ABL1, AMD1, ARID4A, ATF5, ATRX, AURKA, AURKB, BARD1, BCL3, BIRC5, BRCA2, BUB1, BUB3, CASP8AP2, CBX1, CCNA2, CCNB2, CCND1, CCNF, CCNT1, CDC20, CDC25A, CDC25B, CDC27, CDC45, CDC6, CDC7, CDK1, CDK4, CDKN1B, CDKN2C, CDKN3, CENPA, CENPE, CENPF, CHAF1A, CHEK1, CHMP1A, CKS1B, CKS2, CTCF, CUL1, CUL3, CUL4A, CUL5, DBF4, DDX39A, DKC1, DMD, DR1, DTYMK, E2F1, E2F2, E2F3, E2F4, EFNA5, EGF, ESPL1, EWSR1, EXO1, EZH2, FANCC, FBXO5, FOXN3, G3BP1, GINS2, GSPT1, HIF1A, HIRA, HMGA1, HMGB3, HMGN2, HMMR, HNRNPD, HNRNPU, HOXC10, HSPA8, HUS1, ILF3, INCENP, KATNA1, KIF11, KIF15, KIF20B, KIF22, KIF23, KIF2C, KIF4A, KIF5B, KPNA2, KPNB1, LBR, LIG3, LMNB1, MAD2L1, MAPK14, MARCKS, MCM2, MCM3, MCM5, MCM6, MEIS1, MEIS2, MKI67, MNAT1, MT2A, MTF2, MYBL2, MYC, NASP, NDC80, NEK2, NOLC1, NOTCH2, NUCLEOLIN, NUMA1, NUP50, NUP98, NUSAP1, ODC1, ODF2, ORC5, ORC6, PAFAH1B1, PBK, PDS5B, PLK1, PLK4, PML, POLA2, POLE, POLQ, PRC1, PRIM2, PRMT5, PRP4K, PTTG1, PURA, RACGAP1, RAD21, RAD23B, RAD54L, RASAL2, RBL1, RBM14, RPA2, RPS6KA5, SAP30, SFPQ, SLC12A2, SLC38A1, SLC7A1, SLC7A5, SMAD3, SMARCC1, SMC1A, SMC2, SMC4, SNRPD1, SQLE, SRSF1, SRSF10, SRSF2, SS18, STAG1, STIL, STMN1, SUV39H1, SYNCRIP, TACC3, TFDP1, TGFB1, TLE3, TMPO, TNPO2, TOP1, TOP2A, TPX2, TRA2B, TRAIP, TROAP, TTK, UBE2C, UBE2S, UCK2, UPF1, WRN, XPO1, YTHDC1

Column: 12929_2022_788_MOESM2_ESM.xlsx-Table_S2C-Unnamed_1
Genes (197): ABI1, ABL1, ABR, ACTN4, AKAP13, ALMS1, ALS2, ANLN, APC, ARAP3, ARF6, ARFGEF1, ARFIP2, ARHGAP10, ARHGAP27, ARHGAP29, ARHGAP4, ARHGAP5, ARHGDIA, ARHGEF11, ARHGEF12, ARHGEF2, ARHGEF3, ARHGEF7, ARL8A, ATG4B, AURKA, BCAR1, BCL2L11, BCR, BIN1, BIRC5, BRCA2, BUB1, CAPZB, CCDC88A, CCNB2, CD2AP, CDC27, CDC42, CDC42BPA, CDC42EP1, CDC42EP2, CDC42EP4, CDK1, CDK5RAP2, CENPE, CENPF, CEP192, CEP250, CEP57, CEP72, CKAP5, CLASP1, CLIP1, CLIP2, CNTRL, CNTROB, CPAP, CSNK1D, CTTN, CYTH2, DLG1, DLGAP5, DOCK2, DOCK4, DST, DYNC1H1, DYNLL2, ECT2, EPB41, EPB41L2, ESPL1, EZR, FARP1, FBXO5, FGD4, FGD6, FLNA, FLNB, FSCN1, GEMIN4, GSN, HDAC6, HOOK3, INCENP, ITSN1, KATNA1, KATNB1, KIF11, KIF15, KIF1B, KIF20B, KIF22, KIF23, KIF2C, KIF3B, KIF3C, KIF4A, KIF5B, KIFAP3, KLC1, KNTC1, KPTN, LATS1, LLGL1, LMNB1, LRPPRC, MAP1S, MAP3K11, MAPRE1, MARCKS, MARK4, MID1, MID1IP1, MYH10, MYH9, MYO1E, MYO9B, NCK1, NCK2, NDC80, NEDD9, NEK2, NET1, NF1, NIN, NOTCH2, NUMA1, NUSAP1, OPHN1, PAFAH1B1, PALLD, PCGF5, PCM1, PCNT, PDLIM5, PIF1, PKD2, PLEKHG2, PLK1, PPP4R2, PRC1, PREX1, PXN, RAB3GAP1, RABGAP1, RACGAP1, RALBP1, RANBP9, RAPGEF5, RAPGEF6, RASA1, RASA2, RASAL2, RFC1, RHOF, RHOT2, RICTOR, ROCK1, SAC3D1, SASS6, SHROOM1, SHROOM2, SMC1A, SMC3, SMC4, SORBS2, SOS1, SPTAN1, SPTBN1, SSH2, STAU1, STK38L, SUN2, SYNPO, TAOK2, TBCD, TIAM1, TLK1, TOP2A, TPX2, TRIO, TSC1, TTK, TUBA4A, TUBD1, TUBGCP2, TUBGCP3, TUBGCP5, TUBGCP6, UXT, VCL, WASF1, WASF2, WASL, YWHAE

Column: 12929_2022_788_MOESM2_ESM.xlsx-Table_S2D-Unnamed_1
Genes (195): ABCF2, ACACA, ACLY, ACSL3, ACTR2, ACTR3, ADD3, ADIPOR2, AK4, ALDOA, ARPC5L, ASNS, ATP2A2, ATP6V1D, AURKA, BCAT1, BHLHE40, BTG2, BUB1, CACYBP, CALR, CANX, CCNF, CCNG1, CCT6A, CD9, CDC25A, CDKN1A, CFP, COPS5, CORO1A, CTH, CTSC, CXCR4, CYB5B, CYP51A1, DAPP1, DDIT3, DDIT4, DDX39A, DHCR24, DHCR7, DHFR, EBP, EDEM1, EEF1E1, EGLN3, EIF2S2, ELOVL5, ELOVL6, ENO1, ETF1, FADS1, FADS2, FDXR, FGL2, FKBP2, G6PD, GAPDH, GBE1, GCLC, GGA2, GLA, GLRX, GMPS, GOT1, GPI, GSK3B, GSR, GTF2H1, HK2, HMBS, HMGCR, HMGCS1, HPRT1, HSP90B1, HSPA4, HSPA5, HSPA9, HSPD1, HSPE1, IDH1, IDI1, IFI30, IFRD1, IGFBP5, IMMT, INSIG1, ITGB2, LDHA, LDLR, LGMN, LTA4H, M6PR, MAP2K3, MCM2, MCM4, ME1, MLLT11, MTHFD2, MTHFD2L, NAMPT, NFIL3, NFKBIB, NFYC, NHERF1, NMT1, NUFIP1, NUP205, NUPR1, P4HA1, PDAP1, PDK1, PFKL, PGK1, PGM1, PHGDH, PIK3R3, PITPNB, PLK1, PLOD2, PNO1, PNP, POLR3G, PPA1, PPIA, PPP1R15A, PRDX1, PSAT1, PSMA3, PSMA4, PSMB5, PSMC2, PSMC4, PSMC6, PSMD12, PSMD13, PSMD14, PSME3, PSMG1, PSPH, QDPR, RAB1A, RDH11, RIT1, RPA1, RPN1, RRM2, RRP9, SC5D, SCD, SDF2L1, SEC11A, SERP1, SERPINH1, SHMT2, SKAP2, SLA, SLC1A4, SLC1A5, SLC2A1, SLC2A3, SLC37A4, SLC6A6, SLC7A11, SLC7A5, SORD, SQLE, SQSTM1, SRD5A1, SSR1, STARD4, STC1, STIP1, SYTL2, TBK1, TCEA1, TES, TFRC, TM7SF2, TMEM97, TOMM40, TPI1, TRIB3, TUBA4A, TUBG1, TXNRD1, UBE2D3, UCHL5, UFM1, UNG, USO1, VLDLR, XBP1, YKT6
